Paper: PMC9492672 (part 6 of 35)
Gene lists read by software from the paper's tables and supplementary files (Rummagene). Names were converted to human gene symbols, whatever the organism studied; row order is not kept.

Column: 41467_2022_33140_MOESM5_ESM.xlsx-322320_3_data_set_6842449_rh6lh-OPC_Knn_m3
Caption: segregation, we identified pathways that are differentially weighted in each microglia subtype using gene module**2**  Supplementary Data 2
Genes (1090): AASS, ABCA8, ABCC4, ABCD3, ABHD12, ABHD2, ABLIM1, ACACA, ACADSB, ACAP2, ACO1, ACOT11, ADAM10, ADAM23, ADAMTS19, ADARB2, ADCY1, ADCY2, ADCY8, ADGRB3, ADGRL3, AFAP1L2, AFDN, AFF1, AFF2, AFF3, AFG1L, AGBL4, AGMO, AGPAT5, AHCYL2, AHI1, AIG1, AJAP1, AK5, AKAP6, AKAP7, AKT3, ALCAM, ALDH1A2, ALG13, ALG6, ALMS1, ALS2, AMMECR1, AMOTL1, AMOTL2, ANK2, ANK3, ANKFN1, ANKRD17, ANKRD28, ANO3, ANO4, ANOS1, ANTXR1, ANTXR2, AOPEP, APBA1, APBB2, APP, AR, ARHGAP10, ARHGAP12, ARHGAP15, ARHGAP18, ARHGAP21, ARHGAP24, ARHGAP26, ARHGAP32, ARHGAP42, ARHGAP44, ARHGEF12, ARHGEF26, ARHGEF37, ARHGEF6, ARID2, ARID5B, ARIH1, ARL15, ARL5B, ARMH4, ARNT2, ARPP21, ARRDC4, ARSJ, ARX, ASAP1, ASAP3, ASIC2, ASPH, ASTN1, ASTN2, ASXL3, ATAD2, ATF2, ATF7IP, ATM, ATOSA, ATP13A4, ATP1B2, ATP8A1, ATP8A2, ATP9B, ATRNL1, ATXN10, ATXN7L1, AUH, AUTS2, BAALC, BAMBI, BAZ2B, BBS4, BBS9, BBX, BCAS3, BCL2, BCL6, BCR, BEND7, BICD1, BLM, BMERB1, BRINP3, BRWD3, BTBD9, C2CD5, C2orf80, CA10, CACNA1A, CACNA1B, CACNA1C, CACNA1D, CACNA1E, CACNA2D1, CACNA2D3, CACNB2, CACNG8, CADM1, CADM2, CADPS, CALCRL, CALR, CAMK1D, CAMK2D, CAPRIN2, CARMIL1, CASK, CASP8AP2, CATSPER3, CBLN2, CCDC175, CCDC50, CCDC88A, CCSER1, CCSER2, CCT6B, CDC14A, CDC42BPA, CDH10, CDH18, CDH19, CDH2, CDH20, CDH6, CDH8, CDIN1, CDK14, CDK6, CDK8, CELF2, CENPC, CEP135, CEP152, CERS6, CFAP61, CHST9, CHSY3, CIBAR2, CLASP1, CLASP2, CLRN1, CMC1, CMYA5, CNKSR2, CNKSR3, CNNM2, CNOT2, CNOT6L, CNTN1, CNTN3, CNTN4, CNTN6, CNTNAP2, CNTNAP5, CNTRL, COBL, COBLL1, COL11A1, COL27A1, COL4A4, COMMD10, CORT, CPEB2, CPLANE1, CPM, CRADD, CREB3L2, CRIM1, CRPPA, CSGALNACT1, CSMD1, CSMD3, CSRNP3, CSTPP1, CTHRC1, CTNNA2, CTNND2, CWC27, CXADR, CYP2J2, CYP39A1, CYP4V2, CYP7B1, DAB1, DAB2IP, DACH1, DBX2, DCAF6, DCC, DCLK1, DCLK2, DDAH1, DDX60L, DENND1A, DENND1B, DENND5B, DERA, DESI2, DGKB, DGKG, DGKI, DIAPH2, DIAPH3, DIPK1A, DISC1, DLC1, DLG2, DLGAP1, DLL1, DMD, DNAJC13, DNER, DOCK1, DOCK10, DOCK3, DOCK7, DOCK9, DOK6, DPP10, DPY19L1, DPYD, DROSHA, DSCAM, DTNBP1, DTWD2, DYNC1I1, DYNC1I2, DYNC2H1, DZIP3, EDA, EFNA5, EGFR, EHBP1, ELAVL4, ELMOD1, ELP1, ELP4, EML6, ENAH, ENKUR, ENOX1, ENPP2, ENTPD5, EPB41L4A, EPB41L4B, EPC2, EPHA4, EPHA5, EPHA6, EPHB1, EPS8, ERC2, ERICH3, ETV1, EVI5, EWSR1, EXOC5, EXOC6B, EXT1, EXT2, EYA1, EYA2, EYA3, FAF1, FAM133B, FAM135B, FAM13A, FAM149A, FAM171A1, FAM184B, FANCM, FARP1, FAT3, FAXDC2, FBN1, FBXL7, FBXO7, FCHSD2, FEM1C, FER, FGF10, FGF12, FGF13, FGF14, FGFR2, FHIP1A, FHIT, FHOD3, FIGN, FIP1L1, FMN1, FMN2, FMNL3, FNBP1, FNBP1L, FNDC3B, FOCAD, FOXJ3, FOXN3, FOXO1, FRA10AC1, FRAS1, FREM1, FRMPD4, FRY, FSIP2, FSTL1, FSTL4, FTO, FUS, FUT8, FXR1, GABRA2, GABRA3, GABRB1, GABRB2, GADD45A, GALC, GALNT12, GALNT13, GALNT3, GALNT7, GALNTL6, GARNL3, GAS2, GFRA1, GHR, GIT2, GLCCI1, GNAQ, GNG2, GOLIM4, GPATCH2, GPC5, GPC6, GPCPD1, GPD2, GPHN, GPM6A, GPR137C, GPR158, GPR161, GPRC6A, GPT2, GRAMD1B, GRAMD2B, GRB10, GREB1L, GRIA1, GRIA3, GRIA4, GRID2, GRIK1, GRIK2, GRIK3, GRIK4, GRIN2B, GRIP1, GRK4, GRK5, GRM3, GRM5, GRM7, GRM8, GSG1L, GSTCD, GTF2E1, GUCY1A2, H1-0, HBP1, HCN1, HECW1, HECW2, HELZ, HERC1, HIBADH, HIBCH, HMBOX1, HMCN1, HMGXB3, HNRNPU, HOMER1, HS6ST3, IBTK, ICE1, IFIH1, IGF1, IGF1R, IKZF2, IL1RAPL1, ILDR2, INIP, INPP4B, INPP5F, INTS15, INTS6L, INVS, IQCJ, IQCJ-SCHIP1, IRX2, ITCH, ITFG1, ITFG2, ITGA1, ITGA9, JAM2, JARID2, KALRN, KANSL1L, KANSL3, KAT6A, KATNAL1, KCNAB1, KCNB1, KCND2, KCND3, KCNH1, KCNH5, KCNH7, KCNH8, KCNIP4, KCNJ3, KCNK1, KCNK10, KCNMA1, KCNN3, KCNQ3, KCNQ5, KCNT2, KCTD16, KCTD18, KDM5B, KDM6A, KHDRBS2, KHDRBS3, KIAA1217, KIAA1328, KIAA1549L, KIF16B, KIF2A, KIF7, KIRREL3, KIZ, KLF12, KLHL2, KLHL3, KLHL32, KLHL4, KLHL7, KLKB1, KSR2, LAMA4, LARGE1, LDB2, LDLRAD3, LDLRAD4, LGR4, LGR5, LHCGR, LHFPL2, LHFPL6, LIFR, LIMCH1, LIN52, LIN7A, LMCD1, LMO3, LNX1, LONRF3, LPIN2, LPP, LRBA, LRCH1, LRCH2, LRFN2, LRFN5, LRIG1, LRIT3, LRMDA, LRP1B, LRRC1, LRRC66, LRRC7, LRRC8D, LRRFIP1, LRRTM3, LRRTM4, LTBP1, LUC7L, LUZP2, MAGI1, MAGI2, MAGT1, MAP2, MAP2K5, MAP3K2, MAP4K3, MAPK10, MAPK8, MARK1, MAST2, MAST4, MB21D2, MBTD1, MCC, MCF2L2, MCTP1, MCU, MCUB, MDFIC, MED12L, MED13L, MEGF10, MEIKIN, MEIS1, MEIS2, MERTK, METTL15, METTL25, MGAT4A, MGAT5, MID1, MISO1, MITF, MLLT10, MLLT3, MN1, MNAT1, MOK, MORC4, MOXD1, MPP7, MPPED2, MRC2, MRPS6, MSANTD2, MSRA, MSRB3, MTHFD2L, MTMR7, MTR, MVB12B, MXI1, MYCBP2, MYEF2, MYLK3, MYO10, MYO3A, NAALAD2, NAALADL1, NALCN, NALF1, NAV3, NBEA, NCALD, NCAM2, NCKAP5, NCOA2, NCOA4, NDST3, NDUFS4, NEBL, NEDD4, NEDD4L, NEGR1, NEK1, NEK7, NEO1, NETO1, NF1, NFATC2, NFIA, NFIB, NFKB1, NHS, NHSL1, NKAIN2, NLGN1, NLK, NME7, NMI, NMNAT2, NMRK1, NOL4, NOVA1, NPAS3, NPM2, NR2E1, NR3C2, NRCAM, NRF1, NRG1, NRG2, NRG3, NRXN1, NRXN2, NRXN3, NSMCE2, NT5DC1, NTM, NTNG1, NTRK2, NUDT3, NUMB, NUP93, NWD2, NXPH1, NXPH2, ODF2L, OGT, OLFM3, OPCML, OSBPL6, OSBPL8, OTOGL, OTOR, OTP, OXCT1, OXR1, P3H2, PABIR2, PAFAH1B1, PAK3, PAK5, PALLD, PALMD, PAM, PAPSS2, PARD3, PARG, PARM1, PARP8, PARVA, PAX3, PBX1, PBX3, PCDH10, PCDH15, PCDH17, PCDH19, PCDH9, PCDHAC2, PCGF5, PCLO, PCMTD2, PCNX1, PCSK2, PCSK5, PCYT1B, PDE10A, PDE1C, PDE3A, PDE4D, PDE7A, PDE7B, PDGFD, PDLIM5, PDPN, PDS5B, PDSS2, PDZRN4, PELI1, PEX5L, PGBD5, PGM5, PHACTR3, PHC3, PHF14, PHKA1, PHKB, PHLPP1, PID1, PIK3R1, PIWIL2, PKD2, PLAAT1, PLCB1, PLCB4, PLCL1, PLCL2, PLD5, PLEKHA5, PLEKHG1, PLPP4, PLPPR1, PLPPR5, PLSCR1, PLXNA2, POC5, PODXL2, POLA1, POU2F1, PPARGC1A, PPFIA2, PPFIA4, PPFIBP2, PPM1A, PPM1E, PPM1H, PPM1L, PPP1R12B, PPP1R42, PPP1R9A, PPP3CA, PPP3R1, PPP4R4, PREX2, PRKAA2, PRKCA, PRKCE, PRKD1, PRKG2, PRKN, PRMT3, PROS1, PRR16, PRRG4, PSD2, PSD3, PSME4, PTCHD4, PTGER2, PTGFRN, PTK2, PTPN14, PTPN4, PTPRA, PTPRD, PTPRG, PTPRK, PTPRM, PTPRN2, PTPRQ, PTPRZ1, PXK, QTMAN, R3HDM1, RAB11FIP2, RAB21, RAB27A, RAB27B, RAB28, RAB3C, RAD9B, RAI14, RALGAPA1, RALGAPA2, RALGPS1, RALYL, RAPGEF2, RAPGEF4, RASA2, RASAL2, RASGRF2, RASSF8, RAVER2, RBFOX1, RBM26, RBPJL, RCAN1, RCAN2, REPS2, REV3L, RFTN1, RFX4, RGS7, RGS7BP, RHOJ, RIMS1, RIMS2, RLBP1, RNF115, RNF130, RNF144A, RNF145, RNF150, RNF180, RNFT2, RNGTT, ROBO1, ROBO2, ROCK1, ROCK2, RORA, RPS6KA3, RPS6KA5, RPS6KA6, RPTOR, RTN1, RTN3, RTTN, RUNDC3B, RUNX1T1, RYR2, SALL2, SAMD13, SAMD5, SASH1, SAXO6, SCAF11, SCAF8, SCFD2, SCLT1, SCN3A, SCN8A, SCRN1, SDCCAG8, SEC31B, SECISBP2L, SEL1L3, SEMA3E, SESN1, SESN3, SETBP1, SFMBT2, SFXN5, SGCZ, SGK3, SH3D19, SH3RF1, SH3YL1, SHISA6, SIK2, SIPA1L1, SIX3, SLAIN1, SLAIN2, SLC16A10, SLC16A7, SLC1A3, SLC22A15, SLC22A3, SLC24A3, SLC25A12, SLC25A21, SLC35F1, SLC35F3, SLC35F4, SLC38A1, SLC38A9, SLC44A5, SLC4A10, SLC4A4, SLC4A7, SLC4A8, SLC7A10, SLC8A1, SLC8A3, SLC9A9, SLCO5A1, SLIT1, SLIT2, SLIT3, SMAD1, SMAD3, SMC6, SMOC2, SNCA, SNCAIP, SNRK, SNX25, SNX4, SNX9, SORBS1, SORBS2, SORCS1, SORCS3, SOX5, SPECC1, SPHKAP, SPOCK1, SPOCK2, SPOCK3, SPON1, SPP1, SPRED1, SPSB4, SPTSSA, SRGAP1, SRGAP3, SRRM3, SSBP2, ST6GAL2, ST7, ST8SIA1, ST8SIA4, STAMBPL1, STARD13, STAT1, STIM2, STK3, STK39, STX18, STXBP4, STXBP5, STXBP5L, SUCLG1, SUCO, SULF1, SUSD5, SVIL, SWAP70, SYBU, SYN2, SYN3, SYNE1, SYNE2, SYT14, SYT16, TAB3, TACR3, TAFA1, TAFA2, TANC2, TAOK3, TASOR, TAX1BP1, TBC1D1, TBC1D19, TBC1D30, TBC1D4, TBC1D5, TBL1XR1, TCF4, TDP1, TDRD7, TENM1, TENM2, TENM3, TENT2, TET2, TGFA, THRB, THSD7A, TIPARP, TJP1, TLE4, TLK1, TMEFF2, TMEM161B, TMEM178B, TMEM266, TMEM63C, TMEM65, TMTC1, TMX1, TMX3, TNIK, TNK2, TNKS, TNPO1, TNRC6A, TNRC6B, TNRC6C, TOP2B, TOX, TOX3, TP53BP1, TPP2, TRAPPC6B, TRDMT1, TRHDE, TRIM24, TRPC1, TRPM3, TRPM6, TRPS1, TSHZ2, TSLIG3B, TTBK2, TTC12, TTC28, TTC39B, TTC39C, TTLL5, TTYH2, TVP23A, TXNRD3, UBAC2, UBE3A, UBR5, UGGT2, UHRF1, UHRF2, UMAD1, UNC5C, UNC79, UNC80, UROS, USP25, USP34, USP47, USP53, USP54, USP9X, UTRN, UTS2B, VAV3, VCAN, VEGFC, VEGFD, VPS37B, VPS54, VWA8, VWC2, WDFY4, WDPCP, WDR33, WDR7, WNK2, WSCD2, WWOX, WWP2, XKR6, XPR1, XRCC4, YLPM1, ZBTB20, ZC3H13, ZC3H7A, ZDHHC13, ZDHHC14, ZDHHC17, ZFAND3, ZFAND4, ZFHX4, ZFP64, ZFPM2, ZFX, ZMAT1, ZMYM4, ZNF148, ZNF197, ZNF385D, ZNF438, ZNF462, ZNF518A, ZNF521, ZNF532, ZNF536, ZNF546, ZNF608, ZNF618, ZNF654, ZNF655, ZNF704, ZNRF3, ZSCAN10, ZSWIM6

Column: 41467_2022_33140_MOESM5_ESM.xlsx-322320_3_data_set_6842449_rh6lh-OPC_Knn_m4
Caption: segregation, we identified pathways that are differentially weighted in each microglia subtype using gene module**2**  Supplementary Data 2
Genes (724): AADAT, AAGAB, AASDH, ABCA5, ABCB10, ABCC8, ABHD14A, ABITRAM, ABRACL, ACAD11, ACADS, ACOT13, ACOT9, ACSBG1, ACSS1, ACTL6B, ACVR2B, ACYP1, ADAMTS6, ADCK1, ADCY3, ADGRA3, ADGRG2, ADNP, AIF1L, AKAP9, AKIP1, ALDH1L2, ALDH6A1, ALG5, ALYREF, ANAPC1, ANAPC11, ANAPC13, ANGPTL4, ANKMY2, ANKRD29, ANKRD39, ANLN, ANO2, AP4S1, APPBP2, ARAP3, AREL1, ARFGAP3, ARFIP1, ARHGAP39, ARHGEF1, ARID4A, ARMC2, ARRDC2, ARRDC3, ARSA, ART3, ASB7, ASGR2, ATAD1, ATAD5, ATG101, ATG13, ATMIN, ATP6V0B, ATP7B, BCAS4, BCAT1, BCL3, BCLAF3, BDH1, BEND6, BEX5, BIN2, BMAL2, BMPR1A, BOD1L1, BOLA1, BPI, BRCA1, BST1, BTD, BTF3, BTN2A1, C12orf42, C16orf46, C16orf89, C18orf54, C1QB, C1QTNF6, C1orf54, CA7, CAGE1, CALB2, CARD10, CARD6, CASD1, CASP3, CAST, CAVIN1, CAVIN3, CBL, CBR4, CCAR1, CCDC124, CCDC126, CCDC127, CCDC32, CCDC69, CCDC80, CCNK, CCNT1, CCT4, CD99L2, CDC16, CDC40, CDC42BPB, CDC73, CDKN2C, CEBPZ, CELF1, CEP162, CEP290, CFAP157, CFAP70, CFAP96, CHAC1, CHCHD6, CHD8, CHMP2A, CHPT1, CIAO2A, CIBAR1, CIRSR, CKAP5, CLK4, CMTM4, CNTNAP4, COL13A1, COL5A2, COPB1, COPG1, COPG2, COQ4, CPLX1, CPNE5, CPXM2, CRACDL, CREB1, CREG1, CRHBP, CRISPLD1, CRLF3, CRTC3, CSDE1, CSNK2B, CSRNP2, CST6, CTNNBL1, CTNND1, CTSC, CUEDC1, CUEDC2, CUL5, CUL9, CYBA, CYP51A1, CYS1, DAB2, DAGLA, DAPK1, DARS1, DAZAP1, DBT, DCAF5, DENND3, DENR, DHRS7B, DICER1, DIDO1, DIPK2A, DIS3L, DLD, DLL3, DNAAF10, DNAJB12, DNMT1, DOT1L, DPCD, DPEP1, DPY19L2, DUSP10, DUSP14, DYNC2I1, EBF4, ECHDC2, ECSIT, EDEM3, EEFSEC, EIF3G, EIF4B, ELF3, ELMOD2, EMC9, EMP3, ENTREP3, EPC1, EPYC, ERAP1, ERCC6, ERGIC2, ESRRA, ETFA, EXPH5, EZH1, FADS2, FAF2, FAM120B, FAM162A, FBLN7, FBXL4, FBXO15, FBXO22, FBXO25, FBXO33, FDFT1, FERMT2, FGD6, FIBP, FIG4, FLOT2, FPGS, FRMPD1, FRYL, FSD1L, G2E3, GABPB2, GADD45GIP1, GALNT11, GALNT14, GALNT16, GATA6, GATAD2B, GDA, GFM1, GFPT1, GIGYF1, GLDC, GLG1, GLI3, GLT8D2, GLYR1, GNB5, GNE, GNPTAB, GOLGA1, GPR108, GPR137, GPR162, GRIN2A, GSTK1, GTF2E2, GTF2F2, GTPBP8, HACL2, HAGHL, HBQ1, HCFC2, HCN3, HDAC4, HDAC5, HDGFL3, HDIP1, HDLBP, HDX, HEMK2, HIF1A, HSD17B4, HSDL1, HSH2D, IARS2, IDE, IDH2, IFIT5, IFITM10, IFNGR1, IFNLR1, IFT52, IFT80, IGFALS, IL13RA1, IL1RAPL2, IMPACT, IMPG1, INTS10, INTS6, INTS9, IPO9, ITIH6, JADE1, JADE2, JAG1, JAKMIP1, JCAD, JOSD1, JPH4, KAT6B, KCNN2, KCTD15, KIAA0586, KIF17, KLF3, KLHDC3, KLHL12, KLHL21, KLHL42, KNL1, LARP4, LARS1, LATS1, LCA5L, LENG8, LIPE, LLPH, LMTK3, LPL, LRP10, LRRCC1, LSM12, LXN, LYN, LZTR1, M6PR, MAP2K3, MAP2K6, MAP3K3, MAPK14, MASP1, MAVS, MBIP, MBLAC1, MCCC1, MCHR1, MCM3AP, MEA1, MED13, MED29, MEDAG, MEGF9, METTL25B, MINDY4, MIS18BP1, MLF1, MLXIP, MRPL11, MRPL14, MRPL21, MRPL24, MRPL32, MRPL38, MRPL52, MSH2, MSH4, MSMO1, MSRB2, MTA3, MTCH2, MTM1, MTPAP, MYNN, MYO1C, MYO6, MYOC, MYOCD, N4BP2, NAA10, NAA50, NAGK, NARS2, NDP, NDRG1, NDUFAF5, NDUFAF7, NDUFV1, NEK10, NEK4, NEMF, NF2, NIN, NKTR, NOLC1, NOP53, NPW, NQO1, NR4A1, NSL1, NSMCE4A, NT5C2, NUMBL, NUP210, NUP85, NXPH3, OMA1, ORC2, ORC4, OS9, OSTM1, OTOS, OTUD7A, PA2G4, PAAF1, PACC1, PAF1, PAFAH1B3, PAFAH2, PAG1, PAM16, PANX1, PARD6B, PARN, PARP11, PARP16, PARP9, PAXX, PCED1A, PCF11, PCID2, PCNA, PDPR, PEBP4, PELP1, PEPD, PER2, PEX14, PEX3, PEX7, PFDN6, PFKFB1, PGAP2, PGBDF, PGD, PGGT1B, PHF12, PHF8, PI4KB, PIGB, PIGL, PIGN, PIK3C2B, PIK3CD, PIK3R4, PIP5K1A, PKIG, PLCD4, PLEKHM3, PLXNA1, PNPLA8, POLG, POLR2B, POLR2I, POLR2L, POLR3C, POMGNT1, POU6F2, PPARGC1B, PPIG, PPIL2, PPM1K, PPP1R3F, PPP4R3B, PPP6R2, PPWD1, PRCP, PRDX1, PRDX2, PRKDC, PRKRA, PRMT9, PRPF3, PSENEN, PSMB10, PSMB6, PTBP3, PTTG1IP, PUS10, R3HDM2, RAB11FIP3, RAB11FIP4, RAB33A, RAB39A, RAB7A, RAB8B, RABGEF1, RAC1, RAPGEF5, RARRES2, RASL11B, RASSF2, RASSF3, RBM10, RBM33, RCBTB2, RCC2, RCOR3, RFC3, RGMA, RGS17, RGS6, RHBDD1, RHBDD2, RHOBTB3, RINT1, RIPK2, RMDN2, RMP64, RNF169, RNF207, RNF213, RNF217, RNF34, RNFT1, ROMO1, RPS6KL1, RRAGC, RRBP1, RSPH9, RSPRY1, RUFY1, RYR1, S100A13, SAC3D1, SAMHD1, SCAF4, SCAMP1, SCCPDH, SCG3, SCTR, SDCBP, SDF2, SEC23IP, SEC24D, SEC61G, SEL1L2, SELENOF, SENP2, SH2D2A, SHLD1, SIRPA, SKIC8, SLC16A9, SLC25A11, SLC25A29, SLC25A37, SLC30A1, SLC30A2, SLC32A1, SLC35A1, SLC35E1, SLC35F6, SLC35H1, SLC38A5, SLC39A3, SLC39A9, SLC49A4, SLC6A11, SLC6A9, SLC7A8, SLC9A1, SLX4IP, SMAD9, SMARCB1, SMDT1, SMPD2, SND1, SNRPD1, SNTA1, SNW1, SNX16, SOX9, SPATA1, SPATA16, SPNS1, SPSB2, SREK1IP1, SRFBP1, SRP54, SRP72, SRSF4, SSC5D, SSPN, SSR4, STAT3, STK38, STK38L, STRADA, STRADB, STX6, SUFU, SUV39H2, SYCE1L, SYCE3, SYF2, SYMPK, SYNGAP1, SYNGR1, SYNJ2BP, TADA2A, TADA3, TAF10, TAF1B, TAPBPL, TAPT1, TASOR2, TASP1, TATDN1, TBC1D12, TBC1D31, TBC1D32, TBCA, TBCB, TCF20, TECPR1, TECR, TEX10, TFG, TGFB1, THADA, THSD8, TLN1, TM9SF2, TMCC3, TMEM161A, TMEM205, TMEM255A, TMEM258, TMEM263, TMEM45A, TMEM94, TMSB10, TOGARAM2, TOP1, TOP3A, TPGS1, TPM2, TPR, TRA2B, TREM2, TRIM37, TRIM4, TRIP11, TRIP4, TRMT11, TSEN54, TSPOAP1, TTC13, TTC14, TTC7B, TUBGCP5, TUT7, TVP23C, TWSG1, TXLNG, TYRO3, UBA3, UBE2D2, UBE2I, UBE2Q2, UBL5, UBR4, UBTF, UBXN1, UEVLD, UFL1, UPF2, URGCP, URM1, UROD, USP1, USP13, USP36, USP42, USP8, VASH1, VAT1L, VEZF1, VEZT, VMO1, VPS18, WDR44, WDSUB1, WIPI2, WNK3, WNT10B, WTAP, WWC3, XTBD1, ZC3H18, ZC3H4, ZC4H2, ZCCHC17, ZCCHC4, ZFAND6, ZNF227, ZNF24, ZNF25, ZNF274, ZNF276, ZNF346, ZNF362, ZNF385B, ZNF423, ZNF454, ZNF503, ZNF564, ZNF568, ZNF585B, ZNF592, ZNF622, ZNF718, ZNF746, ZNF800, ZNF862, ZPBP, ZRANB2, ZSCAN18, ZSWIM8, ZZEF1

Column: 41467_2022_33140_MOESM5_ESM.xlsx-322320_3_data_set_6842449_rh6lh-OPC_Knn_m5
Caption: segregation, we identified pathways that are differentially weighted in each microglia subtype using gene module**2**  Supplementary Data 2
Genes (650): ABAT, ABCA3, ABCC1, ABCG1, ABL2, ABR, ACACB, ACAP3, ACBD5, ACER2, ACTR3B, ADAD1, ADAM12, ADAM17, ADAMTS10, ADAMTS5, ADAMTS7, ADAT1, ADCY9, ADGRA2, ADGRB1, ADGRL1, ADIPOR2, ADORA1, AGAP1, AGO2, AKAP10, AKT2, ALDH1A3, ALK, ALKAL1, AMZ1, ANAPC4, ANAPC5, ANKFY1, ANKRD11, ANKRD13A, ANKRD13C, ANKRD62, ANP32A, AP1B1, APBB1IP, APH1B, ARFRP1, ARHGAP1, ARHGAP20, ARHGAP22, ARHGAP31, ARHGEF10, ARID1A, ARK2C, ARMCX4, ASAP2, ATCAY, ATL3, ATP10D, ATP11A, ATP23, ATP6V0A1, ATP8B2, ATP9A, ATXN1, B3GAT2, BCL7C, BICDL1, BMP7, BMPR2, BTN1A1, BTN2A2, BTRC, C10orf90, C15orf40, C3orf70, C6orf89, CA8, CABLES1, CACNG1, CACNG4, CACNG7, CAMK2G, CAMK4, CAMSAP3, CAMTA1, CAMTA2, CARF, CASKIN1, CASKIN2, CASP6, CASTOR2, CBFB, CBLN1, CCDC142, CCDC85C, CCNI2, CCNT2, CD82, CD96, CDH13, CDH4, CDK15, CDK5RAP2, CDON, CENATAC, CENPI, CEP104, CERS4, CH25H, CHD9, CHGB, CHKA, CHMP6, CHRNB3, CHRNB4, CHST11, CLCN6, CLEC16A, CLIP2, CMIP, CMTM8, CNMD, CNN3, CNOT12, CNTFR, CNTLN, COL23A1, COL4A1, COL4A2, COL5A3, COPS3, CORIN, CORO1C, COTL1, COX15, CPEB3, CREB3L1, CREB5, CREBZF, CRIP3, CRK, CRTAC1, CSMD2, CSNK1G1, CSPG4, CSRP1, CSTF3, CTIF, CTNNAL1, CTNNBIP1, CTPS1, CUX1, CYTH3, DDX17, DENND2A, DENND2B, DESI1, DGCR8, DGKA, DGKD, DGKK, DHRSX, DIP2C, DLGAP4, DNAJC11, DPF3, DPP6, DPY19L3, DSCAML1, DSEL, DTNA, DTX1, DUSP12, DYNC1LI2, EDAR, EEF2K, EHD3, EHMT1, ELAVL3, ELOVL6, EMC10, EN2, EP400, EPAS1, EPB41L1, EPB41L5, EPN1, EPN2, ERI3, ERMARD, ERN1, ETV5, EVA1A, EVA1C, EVI5L, EVL, EXD2, EXOC6, EYS, FAM120C, FAM193A, FAM222B, FAM234B, FAM78B, FANCC, FANCI, FARP2, FARS2, FAT1, FBN3, FBXL18, FCF1, FEZ1, FGD1, FGD3, FGFR1, FKBP10, FLYWCH1, FOXK1, FRRS1L, FZD3, GAB2, GABPB1, GABRA6, GABRB3, GAL3ST1, GALNS, GFOD1, GGA1, GGT7, GLTP, GNB4, GNG7, GNL3L, GORASP1, GPATCH1, GRID1, GRID2IP, GRIK5, GRIP2, GTF2I, GTF2IRD1, HECTD4, HEMK1, HGSNAT, HIP1, HIP1R, HK1, HNRNPA3, HNRNPD, HPCAL1, HPS4, HRH4, HS6ST2, HTT, HUWE1, HVCN1, IFT81, IGDCC4, IGF2BP2, IGFBP3, IGFBPL1, IGSF21, IHO1, IL12RB2, IL1RAP, ILK, ING4, INSIG1, INSR, IRF2, ITGA8, ITPK1, ITPR1, JDP2, JMJD7, KCNIP1, KDM2A, KDM4B, KHDRBS1, KIAA1671, KIF13A, KIF21B, KIF3A, KIRREL1, KLHDC2, KLHL22, KLHL27, KMT2C, KSR1, L3MBTL4, LACTB, LAMP1, LANCL2, LASP1, LCK, LDLR, LEPROT, LETM1, LETM2, LHFPL3, LHFPL4, LHPP, LLGL1, LMO7, LMTK1, LNPEP, LRP1, LRP11, LRP4, LRRK1, LTBP3, MAP3K1, MAP3K5, MAPKBP1, MAPRE1, MAPT, MARK2, MARK3, MATN2, MAU2, MCPH1, MDN1, MED15, MICAL3, MIDEAS, MIER3, MIGA2, MLLT6, MMD2, MOV10, MPP2, MPRIP, MROH1, MTA1, MTCL2, MTSS1, MTSS2, MYH14, MYO18A, MYO19, MYO9B, MYT1, N4BP2L1, NADK, NAPB, NAV1, NAV2, NCEH1, NDST1, NECAP1, NEK6, NEK9, NELFB, NFATC2IP, NFIC, NHEJ1, NIPA2, NKD1, NKIRAS1, NKX2-8, NNAT, NOTCH1, NOX3, NPLOC4, NPR2, NPRL3, NR6A1, NRP2, NTRK3, NUCB1, NUP188, NXN, NYAP2, OLFM2, OLIG2, OSBPL5, OSGEP, OTUD5, P2RX7, P4HA1, PALM, PARP6, PBRM1, PCOLCE2, PCP2, PCSK6, PDE6D, PDXK, PDZD2, PDZRN3, PEDS1, PHC1, PHF21B, PIGU, PINX1, PISD, PITPNA, PKD1, PLCG1, PLCXD3, PLD3, PLEKHA6, PLEKHH1, PLOD1, PLPP5, PLSCR3, PLXNA4, PNPLA7, POGZ, POLG2, POLH, POLR3F, PPARG, PPIB, PPIL6, PPP2R5C, PPP3CC, PRELID2, PREX1, PRICKLE2, PRKAR1B, PRKCZ, PRKRIP1, PRMT7, PROM1, PRP4K, PRR12, PRTFDC1, PSTK, PTGR3, PTPA, PTPN9, PTPRF, PTPRS, PTPRU, PXDC1, PXN, PYGM, QRICH1, RAB31, RAB35, RABGAP1L, RAD51D, RADIL, RAMP1, RAP1GAP, RAPGEF3, RASGRP4, RBM23, RBMS2, RERG, REXO1, RFC1, RGS20, RHOBTB2, RIMBP2, RMND5B, RNF141, RNF157, RNF216, RPGR, RSU1, RTKN, SAFB, SAMD4A, SAMD4B, SARAF, SART3, SCD5, SCN5A, SEMA4B, SETD3, SETD5, SEZ6L, SF3A3, SFXN4, SGCA, SGPL1, SGSM2, SH3GL1, SH3PXD2B, SHC3, SHISA5, SHROOM2, SHTN1, SIPA1L3, SKI, SLC15A4, SLC1A2, SLC1A6, SLC20A2, SLC22A23, SLC25A27, SLC25A30, SLC27A1, SLC28A1, SLC29A4, SLC37A1, SLC39A11, SLC7A6, SLC9A7, SLC9A8, SLCO3A1, SLTM, SMAP2, SMARCC1, SMARCC2, SMC2, SMG5, SMPD3, SNAP23, SNAP29, SNED1, SNX29, SNX32, SORT1, SOS2, SOX13, SPACDR, SPATA6, SPATS2L, SPIRE1, SPRED2, SPRY4, SPRYD7, SRD5A1, SREBF2, ST3GAL6, ST6GAL1, STARD9, STAT5B, STBD1, STOX2, STRN4, STX8, SULF2, SYNJ2, SYT17, SZT2, TACC2, TADA1, TAF4, TAFA5, TAOK1, TBC1D16, TBC1D2, TBC1D22A, TCERG1L, TCFL5, TDRD6, TECPR2, TERF1, TFDP1, TFPI, TIAM2, TIMP4, TLE3, TMED8, TMEM132C, TMEM132D, TMEM132E, TMEM181, TMEM184B, TMEM192, TMEM38A, TMPO, TNK1, TNRC18, TOPBP1, TPD52L2, TRAF3, TRAFD1, TRAK1, TRIB2, TRIM62, TRIM71, TRIM9, TRIOBP, TSC22D3, TSEN2, TSPAN9, TTC5, TTC7A, TUBGCP3, TULP3, TUT4, TXNRD2, UBASH3B, UBE2G1, UBE2L3, UBE2V2, UBE4B, UBIAD1, UBTD2, UBXN2B, UBXN7, UNK, URB1, USP10, USP24, USP4, UTP18, VAV2, VEPH1, VPS26C, VPS35L, VPS9D1, VSTM4, VXN, WDR20, WDR5, WDR59, WDTC1, WRAP73, WSB1, WSCD1, XIAP, XKR4, XPO1, XRCC3, XYLT1, YARS1, ZBTB16, ZCCHC14, ZCCHC24, ZDHHC5, ZEB1, ZFHX3, ZFYVE1, ZHX3, ZIC4, ZMAT3, ZNF155, ZNF181, ZNF189, ZNF236, ZNF251, ZNF282, ZNF296, ZNF337, ZNF354C, ZNF384, ZNF395, ZNF397, ZNF41, ZNF43, ZNF609, ZNF625, ZNF689, ZNF77, ZSCAN21

Column: 41467_2022_33140_MOESM5_ESM.xlsx-322320_3_data_set_6842449_rh6lh-OPC_Knn_m6
Caption: segregation, we identified pathways that are differentially weighted in each microglia subtype using gene module**2**  Supplementary Data 2
Genes (576): ABCC5, ABHD18, ABHD3, ABI2, ABTB3, ACAD8, ACIN1, ACP3, ACSL6, ACTN4, ADK, ADPRM, AEBP2, AGFG1, AGK, AGO1, AGO3, AGPAT1, AHCTF1, ALKBH3, AMBRA1, AMN1, ANAPC10, ANAPC7, ANGEL2, ANKHD1, ANKRD12, ANKS1A, ANO10, ANO6, ANO8, ANXA5, ARCN1, ARGLU1, ARHGEF3, ARL6, ARMC1, ARMC9, ARMCX1, ARRB1, ASB3, ASH1L, ASXL1, ATAD2B, ATG16L1, ATG4C, ATP10B, ATP11C, ATP13A3, ATP7A, ATPAF2, ATPSCKMT, ATRN, ATXN2, AVL9, BAZ1B, BCL11B, BCL9, BMP2, BMP2K, BOD1, BSN, BTAF1, BTBD7, C10orf143, C11orf58, C1orf159, C2orf72, CACHD1, CALD1, CAMKMT, CAMSAP1, CAPRIN1, CATSPERE, CCDC117, CCDC134, CCDC14, CCDC15, CCDC166, CCDC18, CCDC93, CD302, CDKAL1, CECR2, CEP192, CEP70, CEP76, CEP83, CEPT1, CERS3, CFDP1, CHD6, CHIC2, CHM, CHORDC1, CLCN3, CLK1, CNOT1, COCH, COG4, COPS2, COPS4, COX16, CPD, CPNE3, CPSF7, CREBBP, CROT, CRY1, CRYM, CSAD, CSNK1G2, CTC1, CUL1, CYFIP1, DAAM1, DACH2, DAP, DBN1, DCAF1, DCAF11, DCP1A, DDX10, DDX39B, DDX60, DENND6A, DGKQ, DHX36, DIP2A, DIP2B, DNAJC1, DNTTIP2, DOK5, DOP1A, DPH6, DPY19L4, DUSP22, DYRK3, ECI2, EEIG2, EFCAB7, EFS, EGLN1, EIF4E3, EIF5, ELP3, EMC2, EMSY, EPG5, ERC1, ESYT2, EXOG, FABP7, FAM117B, FAM135A, FAM184A, FANCL, FBH1, FBXO11, FBXW11, FBXW4, FBXW8, FECH, FERRY3, FGF2, FGFR1OP2, FLT3, FNIP1, FOXN2, FOXO6, FRRS1, FSTL5, G3BP1, GAD2, GATB, GCFC2, GIGYF2, GNA13, GNAL, GPBP1L1, GPR155, GPR176, GRAMD1C, GSAP, GSTA4, HACL1, HAUS6, HEATR6, HECTD2, HERC2, HERC4, HERPUD2, HIRA, HMGCL, HMGN3, HNRNPA2B1, HNRNPLL, HSD17B12, HYCC2, IARS1, ICA1, IFT122, INAVA, INTS4, INTS7, IRS2, ITSN1, ITSN2, JAM3, JMJD1C, KANSL2, KAT7, KATNBL1, KCTD2, KCTD3, KDM3A, KDM4A, KDM7A, KEL, KIAA0930, KIAA1191, KIF13B, KIF1B, KLHL28, KYAT3, LAMA3, LANCL3, LARP1B, LIG3, LMBR1, LMBRD1, LPGAT1, LRCH3, LRP12, LRP6, LRRC40, LRRC8C, LTN1, LYST, LZTS1, MALSU1, MAML3, MAN1A2, MAN1B1, MAP2K4, MAP3K4, MAPKAP1, MAPRE2, MAST1, ME1, MECR, MEF2A, METAP1D, METTL4, MGAT5B, MINPP1, MIOS, MIPEP, MLH3, MON2, MORN4, MRPL3, MRPS30, MRS2, MSH3, MSH6, MSI2, MTFR1, MTHFSD, MTMR10, MTMR3, MTMR4, MTOR, MTREX, MTRR, MTURN, MYH10, MYH3, NAA16, NAE1, NAP1L1, NAPG, NBEAL1, NCBP1, NDC1, NDUFA10, NDUFS1, NEDD1, NFAT5, NHLRC2, NIPAL2, NPEPPS, NPTN, NRDC, NSD1, NSMAF, NSUN2, NT5E, NUDCD1, NUDCD3, NUFIP2, NUP155, NUP160, NUP37, OSBPL11, OSBPL9, OVOL1, OXSR1, PABPC1, PABPC5, PACS2, PALS1, PAN3, PANK1, PANK3, PAPOLG, PARP14, PAXBP1, PCDH1, PCMTD1, PDCD6IP, PDK1, PDS5A, PDZD4, PENK, PER3, PEX1, PHC2, PHF2, PHF3, PHTF2, PI4KA, PIK3C2A, PIP4P2, PIR, PITRM1, PKN2, PLA2G12A, PLBD2, PLEKHA4, PMEPA1, PNISR, POGK, POLK, PPHLN1, PPM1B, PPP1R13B, PPP1R1B, PPP2R5A, PRIMPOL, PRLHR, PROX1, PRPF39, PRRC2B, PRRC2C, PSAP, PSMA5, PSMD5, PTBP2, PTCD3, PTGES3, PTPN2, PTPN5, PYGO1, QSER1, QTGAL, R3HCC1L, RAB1A, RAB3GAP1, RAB40B, RALGAPB, RARS1, RASGRF1, RBBP7, RBM39, RBM45, RBM5, RBX1, RC3H1, RCOR1, REPS1, RERE, RESF1, RETREG3, RGS14, RHEB, RICTOR, RIMKLB, RIN3, RIOK1, RIOK3, RMDN1, RMND5A, RNASEH1, RNF111, RNF24, RORB, RPAP2, RPS6KB1, RPS6KC1, RSBN1L, RSRP1, RUSF1, RWDD3, SAAL1, SAP30, SCAI, SCAPER, SCRN3, SCUBE2, SCYL3, SDAD1, SEC14L4, SEC22A, SEC22B, SEC31A, SECISBP2, SEH1L, SEL1L, SENP1, SETD1B, SETD2, SETD4, SF1, SFMBT1, SFPQ, SFSWAP, SHC4, SHISA7, SHPRH, SIN3A, SKIC3, SLC12A6, SLC19A2, SLC23A2, SLC30A9, SLC35E3, SLC9D1, SLFN11, SLMAP, SMAD4, SMAP1, SMC5, SMG1, SMG7, SNRNP70, SNX14, SNX24, SOCS7, SP4, SPCS3, SPEN, SPIN1, SPOP, SPTAN1, SPTBN1, SRBD1, SREK1, SRPK2, SS18, ST6GALNAC3, ST8SIA5, STAT2, STRN3, STX16, STX17, STX5, STXBP3, SWT1, SYCP1, SYNRG, TAB2, TAF15, TANC1, TBC1D23, TBK1, TCF7L1, TDRD3, TENM4, TET1, TEX9, TFCP2, THOC1, TIA1, TIAL1, TMCC1, TMEM131, TMEM41B, TMX4, TNKS2, TRAF5, TRAM2, TRAPPC13, TRIM27, TRIM33, TRIM41, TRIM44, TRRAP, TTC17, TTLL4, TXNDC16, TXNL1, TXNRD1, TYSND1, U2AF2, UBAP2L, UBE3C, UBE3D, UBN2, UBR1, UBR2, UBXN4, UFSP2, UHMK1, ULK4, UMPS, URI1, USP15, USP3, USP37, USP40, USP48, USP7, UVRAG, VAPA, VAPB, VARS2, VEGFA, VIPAS39, VMP1, VPS53, WARS2, WDR26, WDR3, WDR45B, WDR70, WDR76, WIPF2, WRN, WTIP, XPO6, XPO7, XRCC5, YAF2, YME1L1, YWHAE, YY1, ZBTB10, ZBTB40, ZC3HC1, ZCCHC8, ZCRB1, ZDBF2, ZDHHC20, ZFP28, ZFP90, ZFYVE16, ZFYVE9, ZMYM6, ZNF16, ZNF207, ZNF224, ZNF273, ZNF287, ZNF326, ZNF333, ZNF500, ZNF507, ZNF667, ZNF692, ZNF76, ZNF891, ZNHIT6, ZRANB1, ZSCAN25, ZSWIM5

Column: 41467_2022_33140_MOESM5_ESM.xlsx-322320_3_data_set_6842449_rh6lh-OPC_Knn_m7
Caption: segregation, we identified pathways that are differentially weighted in each microglia subtype using gene module**2**  Supplementary Data 2
Genes (564): AAK1, ABCA1, ABCB7, ABL1, ACTA1, ACTR3, ACVR1, ACVR2A, ADAM19, ADAM9, ADAMTS18, ADAMTSL3, ADD1, AFG2A, AFG3L2, AGL, AGPS, AHCYL1, ALG14, ANKIB1, ANKRD10, ANO5, AP3B1, AP4E1, APBA2, APC, AQR, ARAP1, ARAP2, ARB2A, ARFGEF1, ARHGDIG, ARID1B, ARID3B, ARSB, ARSK, ASCC3, ASNSD1, ATE1, ATG10, ATP11B, ATP2C1, ATP6V1H, ATR, AUNIP, BABAM2, BACH2, BBS2, BCHE, BCKDHB, BCLAF1, BDP1, BICRAL, BIRC6, BLTP1, BLTP3B, BRAF, BRAP, BRD10, BRD7, BRWD1, C12orf75, C1GALT1, C2CD3, C3, CABIN1, CAMLG, CAPN1, CAPN7, CARTPT, CATSPER2, CAV1, CBLB, CCDC107, CCDC40, CCDC6, CCDC61, CCDC85B, CCNB2, CCNH, CCNL1, CD109, CD47, CDH11, CDS1, CDYL, CEP120, CEP170, CEP350, CEP57, CEP85L, CEP89, CETN3, CFAP141, CHCHD3, CHD1, CHIC1, CHLSN, CHRNA5, CISD2, CLIP4, CLTB, CMSS1, CNOT4, COG5, COG6, COL24A1, COLGALT2, COP1, COX10, CPEB4, CPSF6, CRABP1, CRCP, CRNKL1, CSGALNACT2, CSNK1G3, CSNK2A2, CTPS2, CTSH, CTTN, CUL3, CUL4A, CXCL17, CYB5R4, CYLD, DAPK3, DCAF12, DCLRE1C, DCP1B, DCUN1D4, DDHD1, DDX59, DEF8, DENND4C, DGKH, DGLUCY, DHX15, DHX57, DMTF1, DMXL2, DNTTIP1, DOCK4, DPYSL3, DRC9, DST, DYM, DYRK1A, DZIP1, EARS2, ECPAS, EEA1, EEF1AKMT2, EFEMP1, EIF2B4, EIF3A, ELMOD3, EP300, EPM2A, ERBB2, ERCC4, ERCC6L2, ERRFI1, EXOC1, EXOC2, EXOC4, FAM114A1, FAM114A2, FAM120A, FAM168A, FAM171B, FAM193B, FAM76B, FANCA, FAXC, FBXL13, FBXL17, FCHO1, FCHO2, FLVCR1, FNDC3A, FUBP1, FUCA1, GAREM1, GARRE1, GBE1, GBF1, GDAP2, GIPC2, GLIPR1L2, GLMN, GLRB, GLS, GLT1D1, GOLPH3, GORASP2, GPATCH8, GPR137B, GPR180, GPS1, GPSM2, GYS1, HACE1, HBS1L, HEATR5B, HECTD1, HIVEP1, HLCS, HMG20A, HMGXB4, HNRNPC, HNRNPK, HNRNPR, HPS3, HPSE2, HSD17B7, HUNK, HYCC1, IDH3A, IGSF6, ILF3, ING3, INTS14, IPMK, IPO8, IREB2, IRX3, ITGAM, IVD, KANSL1, KATNA1, KBTBD12, KCMF1, KDM1A, KDM2B, KDM3B, KDM4C, KHDC4, KIAA0408, KIF1C, KIF3C, KIF5B, KLHL13, KPNA1, KPNA3, KPNA5, L2HGDH, LARP4B, LCLAT1, LEMD3, LGALS3, LRPPRC, LSG1, LYPD6, MALT1, MAP3K7, MAPK1, MAPK9, MBD2, MBD5, MBNL1, MBNL2, MCM7, MDM4, MED27, MEGF6, MGA, MICU3, MINDY3, MKNK1, MLH1, MMP17, MMUT, MNS1, MPDZ, MRE11, MRPL17, MRPS27, MVP, MYCN, MYO1G, MYO5C, MYO7A, MYO9A, MYSM1, NAALADL2, NAB1, NADK2, NBR1, NCOA1, NDRG4, NDUFAF2, NECTIN3, NELFCD, NFATC3, NFU1, NGLY1, NIPAL3, NIPBL, NKX2-2, NNT, NOP14, NOS1AP, NOTCH2, NR3C1, NSFL1C, NSUN3, NUBPL, NUP107, NUP205, NUP54, NUP58, ODF2, OFD1, OGA, OGDH, OGFR, OPA1, OPN5, ORC5, PAPOLA, PARP12, PATJ, PCNX2, PDE4DIP, PDLIM7, PDPK1, PDZD8, PER1, PGAP1, PHF20, PHF20L1, PHF21A, PHIP, PHLDB2, PIAS1, PIAS2, PICALM, PIK3CA, PIK3CB, PIKFYVE, PKNOX1, PKNOX2, PLPP1, PLPPR4, PLXNB1, PM20D2, POFUT3, POP7, POT1, PPA2, PPFIA1, PPIP5K1, PPIP5K2, PPM1D, PPP1R12A, PPP2R3C, PPP2R5E, PPP4R1, PPP4R2, PPP4R3A, PPP6R3, PRDM5, PRELP, PRKAA1, PRPF40A, PRTG, PRUNE2, PTAR1, PTCH1, PTEN, PTPN21, PUM1, PUM2, PURG, PUS7, PWWP2A, RABGAP1, RAD23A, RAD51B, RAF1, RANBP9, RAP1A, RARB, RARS2, RB1CC1, RBM41, RBM6, RCBTB1, REEP3, REL, RELCH, RFX7, RGS22, RHBDL3, RIC8B, RIF1, RLF, RNASE4, RNF10, RNF125, RNLS, RNPC3, RPRD1A, RSF1, RSPH1, RTN4IP1, RUNDC1, RYK, SACM1L, SAP18, SAT1, SBF2, SCARB1, SCFD1, SDSL, SENP6, SENP7, SEPSECS, SERP2, SETX, SGCE, SIAH1, SKA2, SLC25A16, SLC25A20, SLC25A36, SLC30A7, SLC35F5, SLC38A6, SLC43A2, SLC7A14, SMARCA2, SMCHD1, SNAPC3, SNX13, SOBP, SP3, SPA17, SPAG9, SPAST, SPIDR, SPTB, SRSF6, ST6GALNAC6, STARD7, STK10, STRBP, STT3B, SUCLG2, SUPT20H, SUPT3H, SUZ12, SV2C, SYT9, TAF2, TANK, TAP1, TBC1D9, TBCCD1, TBCEL, TBCK, TCEA3, TCERG1, TCTN1, TCTN2, TEAD1, TENT4A, TEX2, TLN2, TM9SF3, TMA16, TMEM131L, TMEM135, TMEM150C, TMEM170A, TMEM213, TMEM245, TMEM255B, TMEM260, TMEM38B, TMEM62, TMEM87A, TMEM87B, TMTC3, TNFRSF11B, TOP3B, TP53BP2, TP53INP1, TRAK2, TRAPPC11, TRAPPC8, TRIM54, TRIM67, TRIP12, TRMT13, TRMT1L, TRPC4AP, TRPM7, TSC1, TSC22D2, TSHZ1, TSPO, TSR1, TTC33, TTLL7, TXNL4A, TYMP, UBA6, UBALD1, UBE2B, UBE2D4, UBE2E2, UBE2E3, UBE2K, UBLCP1, UBP1, UBR3, UCK2, UGGT1, UIMC1, UQCC1, USP6NL, UTP20, VPS13C, VPS13D, VPS37A, VPS39, VPS41, VPS50, VPS8, VSIG10, VTI1A, WAPL, WASHC4, WBP1L, WDFY3, WDR11, WDR17, WDR35, XPNPEP3, XRN1, YTHDC2, YTHDF3, ZBTB25, ZBTB35, ZBTB44, ZC3H11A, ZC3H12C, ZC3H8, ZCCHC7, ZDHHC2, ZMIZ1, ZMYM2, ZNF254, ZNF292, ZNF335, ZNF358, ZNF407, ZNF451, ZNF484, ZNF624, ZNF644, ZNRF1
